Source: Rummagene, which extracts columns of genes from supplementary tables. Genes are given as human symbols even where the study used another organism, and not in the table's order.

Genes (16): CTNNA3 DES DMPK DSC2 DSG2 DSP JUP LDB3 LMNA PKP2 PLN RYR2 STRN TGFB3 TMEM43 TTN
Column: cmc-10-2016-173.nxml--GENE
Caption: ARVD is associated with a number of mutated desmosomal and nondesmosomal genes (**Table 1**)  ARVD-associated mutated genes with or without myopathy (genes are listed according to frequency in ARVD patients)ARVD9ARVD5ARVD10ARVD8ARVD1ARVD2ARVD11ARVD&ARVDARVD12

Genes (5): DSC2 PKP2 RYR2 TGFB3 TMEM43
Column: cmc-10-2016-173.nxml--CM

Paper: PMC5072460
